Paper: PMC6099196
Gene lists read by software from the paper's tables and supplementary files (Rummagene). Names were converted to human gene symbols, whatever the organism studied; row order is not kept.

Column: CPT-104-326-s001.docx-8-Supplementary_table_7_Annotations_for_candidate_SNPs_of_ATDH
Caption: Supporting Information 1  Click here for additional data file
Genes (13): GSTM1 GSTP1 NAT2 GSTT1 TNF CYP2D6 AGBL4 HLA-DQA1 CUX2 CYP2B6 SLCO1B1 CYP2E1 NOS2
